Paper: PMC9643508 (part 2 of 2)
Gene lists read by software from the paper's tables and supplementary files (Rummagene). Names were converted to human gene symbols, whatever the organism studied; row order is not kept.

Column: 41467_2022_34413_MOESM5_ESM.xlsx-Supp_Data_11-Unnamed_18
Caption: also exhibit area-specificity in Stereo-seq data (42 genes in PFC, P = 5.13 × **10**)  Supplementary Data 10 - 12
Genes (1017): ABAT, ABCC4, ABCC8, ABHD2, ABLIM1, ABLIM3, ABR, ACAN, ACOT11, ACSF2, ACTN1, ACTR3C, ADAM33, ADAMTS10, ADAMTS17, ADAMTS6, ADAMTS9, ADARB2, ADCY1, ADCY2, ADCY8, ADCYAP1R1, ADD2, ADGRA1, ADGRA2, ADGRB1, ADRA1A, AFAP1, AFAP1L2, AFF3, AGBL1, AGBL4, AKAP12, AKAP13, AKR1E2, AKT2, ALDH1L1, ALDH5A1, ALK, ALPL, AMOTL1, AMPH, ANKDD1A, ANKFN1, ANKRD29, ANKRD55, ANO5, ANO6, ANTXR1, ANTXR2, ANXA6, ARC, ARHGAP10, ARHGAP20, ARHGAP31, ARHGAP42, ARHGAP44, ARHGAP6, ARHGEF10L, ARHGEF26, ARHGEF4, ARHGEF6, ARK2C, ASAH2B, ASAP1, ASCC2, ASCL1, ASIC2, ASIC4, ASTN1, ASTN2, ATCAY, ATP10A, ATP13A4, ATP13A5, ATP1A2, ATP1B2, ATP2B2, ATP2C2, ATP8B1, ATRNL1, AXL, B3GAT2, B4GALT6, BASP1, BCAN, BCAS4, BCL11B, BCR, BEGAIN, BEND7, BEST3, BHLHE40, BLM, BMP7, BMPER, BMPR1A, BMPR2, BOC, BRINP1, BRINP3, C11orf58, C1QL1, C1QL2, C1orf21, C2CD4C, C2orf80, C3orf70, C6orf118, C9, CA10, CA8, CABLES1, CACHD1, CACNA1A, CACNA1D, CACNA1G, CACNA2D2, CACNA2D3, CACNB2, CACNB4, CACNG1, CACNG2, CACNG4, CACNG5, CACNG8, CADM3, CADPS, CALCRL, CAMK1D, CAMK2B, CAMK4, CAMTA1, CAP2, CAPN5, CASKIN1, CCDC50, CCDC6, CCDC88C, CCND1, CD276, CDC14A, CDC7, CDH10, CDH22, CDH6, CDK14, CDYL2, CEBPD, CELF2, CELF3, CERS6, CGNL1, CHAD, CHCHD3, CHD9, CHDH, CHL1, CHN1, CHPT1, CHRDL1, CHRM1, CHRNA4, CHST11, CHST15, CHST7, CHST8, CHST9, CIBAR1, CIT, CLDN1, CLDN10, CLDN16, CLEC16A, CLSTN2, CLVS1, CMIP, CMTM3, CMYA5, CNKSR2, CNNM1, CNR1, CNTFR, CNTN1, CNTN3, CNTN4, CNTNAP5, COG2, COG7, COL11A1, COL12A1, COL20A1, COL27A1, COL4A3, COL4A4, COL5A1, COL5A3, COL9A1, COTL1, COX10, CPE, CPLX2, CPNE5, CRACD, CREB3L1, CREM, CRIM1, CRISPLD1, CRISPLD2, CRMP1, CRTAC1, CSGALNACT1, CSMD3, CSPG4, CSPG5, CST3, CTSC, CTXND1, CUX2, CX3CL1, CXCL12, CYFIP2, CYRIA, CYS1, DAAM1, DAB1, DBN1, DBX2, DCC, DCLK2, DCX, DDAH1, DENND1B, DENND2B, DGKB, DGKG, DGKH, DGKI, DIAPH1, DIAPH2, DISC1, DISP1, DISP3, DLEU7, DLGAP1, DLGAP4, DLL3, DMXL2, DNAH11, DNAJC15, DOC2B, DOK5, DPY19L2, DPY19L3, DPYSL3, DRAM1, DSCAM, DTX1, DUSP4, DUSP6, DZIP1, DZIP1L, EDNRB, EEF1A2, EFNB3, EGFR, EHBP1, EHD3, EHD4, EIF4EBP1, ELAVL4, ELFN2, ELMOD1, EMID1, EMILIN2, EMILIN3, EMP2, EMX2, ENC1, ENTREP2, EPAS1, EPHB1, ESR2, ETNK2, ETV1, ETV6, EXTL1, EYA2, F3, FABP7, FAM110B, FAM13A, FAM184B, FAM78B, FARP1, FARS2, FAXC, FBLN2, FBXW8, FERMT1, FGD1, FGD3, FGF12, FGF14, FGF2, FGFR1, FGFR3, FHDC1, FHIP1A, FHL1, FHOD3, FIBIN, FLRT2, FMN2, FNDC3B, FOXG1, FOXN3, FRMD6, FRMPD2, FXYD6-FXYD2, FZD4, FZD9, GABBR1, GABRB1, GABRB3, GAD1, GALNT10, GALNT17, GALNT3, GALNT8, GALR1, GCNT2, GDF11, GDF6, GFAP, GFRA1, GGA2, GHR, GJD2, GLB1L3, GLDC, GLIS3, GLRB, GLT1D1, GNA12, GNAL, GNG12, GNG2, GNG4, GOLGA8A, GOLGA8B, GOLM1, GPC6, GPLD1, GPM6A, GPNMB, GPR158, GPR162, GPR17, GPR176, GPR75-ASB3, GPR85, GPRIN3, GPT, GRAMD1B, GRAMD2A, GRIA1, GRIK1, GRIK2, GRIK3, GRIK4, GRIK5, GRIN2B, GRM5, GRM7, GSAP, GSG1L, GSTM5, GSX1, GUCY1A2, GYPC, HAP1, HAPLN1, HAS2, HDDC2, HECW1, HELZ, HES5, HEY1, HFM1, HIF3A, HK1, HLF, HOMER1, HRH1, HRK, HS3ST1, HS6ST3, HUNK, HVCN1, ICA1, IGF1, IGFBP5, IGFBPL1, IGSF21, IGSF9B, IL15RA, IL17D, IL1RAP, INAVA, INHA, INHBA, INHBB, INSYN1, IRS1, ITCH, ITGA8, ITGA9, ITM2C, ITPKA, ITPRIPL1, JAG1, JAM2, JAZF1, JDP2, JMJD1C, JPH4, KCNA5, KCNB1, KCNC1, KCND2, KCND3, KCNF1, KCNG2, KCNG4, KCNH5, KCNIP1, KCNIP3, KCNIP4, KCNJ16, KCNK2, KCNK3, KCNK9, KCNMA1, KCNMB2, KCNN2, KCNQ2, KCNQ3, KCNT2, KCTD15, KCTD16, KHDRBS3, KIAA0040, KIAA1217, KIAA1549, KIAA1671, KIF18B, KIF26B, KIF3C, KLF12, KLHDC8A, KLHL13, KLHL23, KLHL29, KNDC1, KSR2, KY, LAMA4, LAMA5, LAMC1, LAMP5, LARGE1, LBH, LDLRAD3, LGALS3, LGI1, LHFPL3, LHFPL6, LHX2, LIPH, LMO2, LMO3, LMTK2, LNX1, LOXL3, LPL, LRATD1, LRCH1, LRFN2, LRP1, LRP8, LRRC34, LRRC3B, LRRC4, LRRC61, LRRFIP1, LRRK2, LRRN1, LRRN2, LRRTM1, LRRTM4, LUZP2, LY6H, LYPD1, LZTS1, MAML2, MAOB, MAP1LC3B2, MAP2, MAP3K1, MAP3K20, MAP3K5, MAP3K9, MAPK4, MARK1, MAST1, MAST4, MBTPS1, MCF2L2, MDFI, MDGA2, ME3, MED12L, MEF2C, MEGF11, MERTK, MEST, METTL24, MFHAS1, MGLL, MGST1, MKNK1, MMD2, MMP15, MMP16, MMP17, MOXD1, MPPED2, MPZL1, MRC2, MRO, MRTFB, MSI1, MSI2, MTHFD2, MTOR, MTSS2, MYC, MYEOV, MYO16, MYO5C, MYT1, MYT1L, N4BP2, NALF1, NBEA, NCALD, NCAN, NCEH1, NCS1, NEBL, NEDD4, NEDD9, NEK6, NELL1, NETO1, NETO2, NEU4, NGB, NGF, NHSL1, NID1, NIPAL2, NKAIN3, NKAIN4, NKD1, NLGN4X, NMNAT2, NOL4, NOS1, NOTCH2, NPAS2, NPAS3, NR0B1, NR2E1, NR2F1, NRCAM, NRG3, NRN1, NRSN1, NSG2, NT5C1A, NT5E, NTN1, NTN4, NTNG1, NTRK3, NUDT11, NUP42, NXN, NXPH1, OAS1, OAS3, OBSL1, OLFM1, OLFM2, ONECUT1, OPCML, OPHN1, OSBPL10, OSBPL3, OSBPL6, OXTR, PAH, PAK3, PAK5, PALLD, PALM, PAM, PAMR1, PAPPA, PAPSS2, PAQR9, PARD3, PARP8, PARVA, PCDH19, PCDH20, PCDH7, PCDHGA1, PCMTD2, PCOLCE2, PCSK2, PCSK5, PCTP, PDE6A, PDE7B, PDE8B, PDGFC, PDGFRA, PDGFRB, PDPN, PEBP4, PELI2, PFKP, PGCKA1, PGM1, PGM2, PHF21B, PHLDA1, PHYHIP, PIANP, PID1, PIP5K1B, PITPNC1, PITPNM2, PKNOX2, PLA2G7, PLAAT1, PLAT, PLCB1, PLCB4, PLCE1, PLCL2, PLEKHA2, PLEKHA6, PLEKHG5, PLEKHH2, PLOD2, PLPP4, PLPPR4, PLPPR5, PLSCR1, PLSCR4, PLXNA2, PLXNA4, PLXNC1, PNMA2, PODN, POMGNT2, POU6F2, PPARG, PPARGC1B, PPP1R14C, PPP1R18, PRDM16, PRICKLE1, PRICKLE2, PRKAA2, PRKAG2, PRKAR1B, PRKCA, PRKCE, PRKCH, PRKG2, PRKN, PRRX1, PRRX2, PRSS55, PRTG, PTCHD1, PTGFRN, PTGR1, PTGR3, PTK7, PTMS, PTP4A3, PTPN14, PTPRE, PTPRG, PTPRN2, PTPRT, PTPRZ1, PXDN, PXYLP1, PYGO1, QPRT, RAB10, RAB20, RAB27B, RAB31, RAB39A, RAB3C, RAB6B, RAB9B, RAD18, RADIL, RAI2, RALYL, RAMP1, RAPGEF4, RAPH1, RARRES2, RASSF5, RAVER2, RBFOX1, RBFOX2, RBMS1, RBMS3, RCN1, REEP1, RFX4, RGMA, RGS12, RGS17, RGS22, RGS7, RGS7BP, RHBDL3, RHCG, RHOBTB2, RHOJ, RHPN2, RIC3, RIMKLB, RIN3, RIPOR2, RLBP1, RNF150, RNF180, RNF24, ROR2, RORA, RPH3A, RPH3AL, RSAD2, RTN4RL1, RTN4RL2, RTP5, RUFY4, RUNX1T1, RXRA, S100A10, SALL2, SALL3, SAMD4A, SARDH, SCG2, SCG3, SCN1A, SCN2A, SCN9A, SCUBE2, SDC3, SEL1L3, SEMA3E, SEMA5B, SERGEF, SERPINE2, SEZ6L, SFRP4, SH2D4A, SH3RF3, SHC3, SHH, SHISA6, SHISA9, SIX4, SLC12A8, SLC15A4, SLC16A10, SLC16A13, SLC16A14, SLC16A9, SLC19A3, SLC1A1, SLC1A2, SLC22A3, SLC24A3, SLC24A4, SLC25A43, SLC29A2, SLC30A10, SLC35D4, SLC35F1, SLC35F2, SLC35F3, SLC35G2, SLC39A14, SLC40A1, SLC41A2, SLC45A4, SLC4A3, SLC4A4, SLC6A11, SLC7A10, SLC7A5, SLC8A1, SLC8A3, SLC9A7, SLCO5A1, SLIT1, SLITRK3, SLITRK4, SMAD3, SMARCA1, SMARCC1, SMIM20, SMIM3, SMOC1, SMPD3, SNAP25, SNPH, SNRK, SNTG1, SNX33, SNX7, SORBS1, SORBS2, SORCS1, SORCS3, SORL1, SOX1, SOX11, SOX13, SOX21, SOX4, SOX5, SOX6, SPARCL1, SPC25, SPIDR, SPON1, SPPL2B, SPRED2, SPRY1, SPRY4, SPSB4, SPTB, SRC, SSTR1, ST6GAL1, ST6GAL2, ST8SIA1, ST8SIA3, STAMBPL1, STAT6, STEAP2, STIM1, STK17A, STK17B, STK24, STK32A, STK32B, STK38L, STUM, STX8, SULF2, SUSD1, SUSD4, SUSD5, SYN1, SYN2, SYN3, SYNE2, SYT16, SYT17, SYT6, TACC2, TAFA1, TAFA2, TANC1, TBC1D1, TBC1D4, TBC1D9, TCF7L1, TEAD3, TEK, TENM1, TGFBR3, THBS4, THRB, THSD1, THSD7A, TIAM2, TIMP1, TIMP3, TIMP4, TLE3, TMEM100, TMEM108, TMEM130, TMEM132B, TMEM132C, TMEM132D, TMEM154, TMEM163, TMEM164, TMEM178B, TMEM196, TMEM200C, TMEM35A, TMEM51, TMEM63C, TNFRSF10B, TNFRSF11B, TNFRSF19, TNFRSF1A, TNFSF13B, TNR, TNS3, TOGARAM2, TOM1L1, TOX, TOX2, TOX3, TPCN2, TPM1, TRAF3IP2, TRAK1, TRANK1, TRERF1, TRIB1, TRIB2, TRIL, TRIM14, TRIM25, TRIM71, TRIO, TRMT9B, TRNP1, TSC22D1, TSHZ1, TSHZ3, TSPAN13, TSPAN7, TSPOAP1, TTC39B, TTC39C, TTC9, TUB, TUBB2B, TVP23A, UBASH3B, UNC13C, UNC5A, UNC80, USP10, USP24, USP43, UST, UTRN, VANGL1, VAT1L, VAV2, VAX2, VCAN, VEGFA, VIPR2, VSX1, VWC2, WASF3, WFDC1, WLS, WNK2, WNT5A, WNT7A, WNT7B, WSCD2, WWC1, XKR4, XYLT1, ZBTB7C, ZC3HAV1, ZC3HAV1L, ZDBF2, ZDHHC14, ZDHHC22, ZEB1, ZFHX3, ZFP36L1, ZFPM2, ZMAT3, ZNF423, ZNF469, ZNF516, ZNRF3

Column: 41467_2022_34413_MOESM5_ESM.xlsx-Supp_Data_11-Unnamed_22
Caption: also exhibit area-specificity in Stereo-seq data (42 genes in PFC, P = 5.13 × **10**)  Supplementary Data 10 - 12
Genes (53): ABHD12B, ADAMTS5, ARHGAP24, BAALC, BCAT1, BICC1, C8orf34, CDH19, CDKN2A, CTNNA2, DHRS2, EPHA3, ERBB4, ESRRG, FAR2, FRY, HEXB, HMX1, IRF8, ITPR1, JCAD, KCNAB1, KCNK10, LAMA2, LHFPL2, LOX, MAF, MYO7A, NFIB, NLGN1, NTRK2, PDGFD, PRKD1, PTBP3, PTCHD4, PTPRM, QDPR, RFTN1, RORB, SIGLEC9, SLC38A1, SLC6A15, SLIT2, ST3GAL6, TENM3, TLR7, TMEM220, TMTC1, TRHR, TSPAN9, TTC24, VWA5A, WWOX

Column: 41467_2022_34413_MOESM5_ESM.xlsx-Supp_Data_11-Unnamed_26
Caption: also exhibit area-specificity in Stereo-seq data (42 genes in PFC, P = 5.13 × **10**)  Supplementary Data 10 - 12
Genes (558): ABCA2, ABCA8, ABHD17A, ABL1, ACACA, ACER3, ACSL1, ACSS2, ACTN4, ACYP2, ADA, ADAMTS14, ADAMTS4, ADAP1, ADCY3, ADCY5, ADIPOR2, AFMID, AGPAT4, AGTPBP1, AK5, AKAP6, ALKBH1, AMPD3, ANAPC5, ANK2, ANLN, ANP32A, AOPEP, APLP1, APPBP2, ARHGAP1, ARHGAP23, ARHGEF1, ARHGEF2, ARHGEF37, ARIH2, ARRDC2, ASPA, ATG13, ATG4C, ATP11A, ATP1B1, ATP8A1, AZIN2, BACE1, BAHCC1, BCAR1, BCAS3, BCL2L1, BIN1, BORCS5, BPTF, BRF1, BTBD16, C10orf90, C12orf76, C1orf198, CA14, CAMK2N1, CARNS1, CATSPERG, CBFA2T2, CCDC88A, CCNY, CD164, CD22, CDC42BPB, CDC42EP1, CDH1, CDK17, CDK18, CDKL1, CECR2, CEP85, CERCAM, CES4A, CHADL, CHST6, CIRBP, CLASRP, CLCN2, CLDND1, CLMN, CNTN2, CNTNAP4, COL18A1, COL9A2, COL9A3, COLGALT2, CPD, CPEB1, CPNE2, CPPED1, CRB2, CRTC3, CSRP1, CTNNBIP1, CUEDC1, CYTH1, DAAM2, DAPK2, DAZAP1, DDX17, DENND5A, DEPTOR, DHCR24, DICER1, DIP2B, DIXDC1, DLG1, DNAH17, DNAJB2, DNAJC22, DNAJC6, DNM2, DNMT3A, DOCK10, DOCK5, DOHH, DPYSL2, DPYSL5, DSCAML1, DTNB, DYNLRB1, EEIG1, EEPD1, EFHD1, ELAPOR2, ELAVL3, ELL2, ELMO1, ELMO2, ELOVL1, EML1, EML2, ENPP2, EPB41L1, EPHB2, EPS15, ERBB3, ERMN, FA2H, FAAH, FAM107B, FAM124A, FAM13C, FAM171A1, FAM178B, FAM222A, FAM222B, FAT4, FCHO1, FEZ1, FGF1, FGFR2, FIS1, FLNC, FMNL2, FNBP1, FOLH1, FOXK1, FOXN2, FRK, FRMD4B, FRMD5, FRYL, FUT8, GAB1, GAB2, GAL3ST1, GALNT6, GAMT, GARNL3, GARRE1, GAS7, GATM, GFI1, GIP, GIPC1, GIPR, GJC2, GLDN, GLTP, GNAI1, GNAZ, GNG7, GPBP1L1, GPR37, GRID1, GRM3, GSN, GXYLT2, HAPLN2, HCN2, HDAC11, HEG1, HHIP, HID1, HIP1, HIPK2, HMOX2, HNRNPL, HPN, HS3ST5, HSPA2, IGSF11, IGSF8, INF2, INSR, INSYN2B, IPO13, IQGAP1, ITCH, ITGA2, IZUMO4, JAKMIP3, JAM3, JPT2, KCTD2, KIAA0930, KIAA1755, KIF13B, KIF1A, KIF1B, KIF6, KIRREL3, KLK6, LANCL1, LARP6, LCNL1, LDB3, LDLRAP1, LGI3, LGI4, LHPP, LIMCH1, LINGO1, LIPA, LIPE, LLGL1, LLGL2, LMF1, LMTK1, LPAR1, LPGAT1, LRP2, LRRC4B, LSS, LURAP1, LZTS2, MAG, MAGI2, MAL, MAN2A1, MAN2A2, MAP3K11, MAP4, MAP4K4, MAP4K5, MAP7, MAP7D1, MAPK8IP1, MARCKSL1, MARK2, MAST3, MBNL2, MBP, MED27, MEGF10, MEGF9, MEIS1, MFSD12, MFSD6, MGAT3, MGAT5, MICAL3, MICALL1, MINK1, MOB3B, MOBP, MOG, MPP2, MTMR10, MTURN, MTUS1, MVB12B, MYH9, MYO18A, MYO1D, MYO1E, MYO9B, MYRF, NASP, NCBP3, NCOA7, NDE1, NDST1, NDUFS7, NECAB1, NECTIN1, NEO1, NFIX, NINJ2, NIPAL3, NIPAL4, NKAIN1, NKX6-2, NLK, NOL4L, NPC1, NRBP2, NTNG2, NUAK1, NUMA1, OPALIN, OSBP2, OSBPL1A, OTUD7A, OTUD7B, P2RX7, PACS2, PADI2, PALM2AKAP2, PAOX, PAQR4, PAQR6, PCDH9, PCSK6, PDE1C, PDE6B, PDE8A, PEPD, PEX5L, PFKL, PHAF1, PHLDB1, PHLPP1, PI16, PICK1, PIEZO2, PIK3C2B, PIP4K2A, PLA2G4C, PLAAT3, PLCH2, PLCL1, PLD1, PLEKHB1, PLEKHG3, PLEKHH1, PLIN3, PLP1, PLPP2, PLS3, PLXNB1, PLXND1, POGZ, POLR2F, POM121, PPM1H, PPP1R12B, PPP1R14A, PPP1R16B, PPP1R21, PPP2R2B, PRCD, PRIMA1, PRKCSH, PRKCZ, PRMT2, PRR18, PRR5L, PSEN1, PTPN11, PTPRF, PVALEF, PXK, QKI, RAB11FIP4, RAB30, RAB7B, RALGPS1, RANGAP1, RAPGEF3, RAPGEF5, RASAL1, RASGEF1C, RASGRF1, RASGRF2, RASGRP3, RCAN3, RECQL5, RERE, RETREG1, RFFL, RGL1, RGS3, RHBDL2, RHOBTB1, RILPL1, RNASE1, RNF130, RNF141, RNF144A, RNF220, RNH1, ROR1, RPS6KA5, RTN4, RYBP, S100B, S1PR5, SAMD4B, SBF1, SCD, SEC14L5, SEMA3B, SEMA4D, SEMA6A, SERAC1, SESN1, SGTA, SH3BP4, SH3GL3, SH3GLB2, SH3PXD2A, SH3TC2, SHROOM1, SHTN1, SLC13A3, SLC22A15, SLC24A2, SLC25A13, SLC26A9, SLC27A1, SLC31A2, SLC35D2, SLC35E4, SLC39A11, SLC44A1, SLC45A3, SLC48A1, SLC4A8, SLC5A11, SLC6A9, SLCO1A2, SLCO3A1, SLF2, SMIM5, SMURF1, SNX1, SNX29, SNX30, SORCS2, SORT1, SPAG9, SPECC1, SPNS2, SPOCK3, SPP1, SPTLC2, SRCIN1, SRD5A3, SREBF1, SRPK2, SRRM1, SSBP3, SSH2, ST18, ST3GAL4, STARD3, STARD9, STMN1, STX4, SVEP1, SYNDIG1, SYNGR2, SYNJ2, TALDO1, TANGO2, TCF12, TCF20, TCP11L2, TECPR2, TECR, TEF, TESK2, TF, TFEB, TIMP2, TJAP1, TJP1, TM7SF2, TMC6, TMC7, TMCC2, TMEFF2, TMEM123, TMEM125, TMEM144, TMEM151A, TMEM165, TMEM184B, TMEM235, TMEM59, TMEM63A, TMEM98, TMTC2, TMTC4, TOB2, TOM1L2, TP53TG5, TPPP, TPPP3, TPRN, TRAFD1, TRAPPC10, TRIM2, TRIM59, TRPC4AP, TSPAN15, TSPAN5, TSSK3, TTC7A, TTLL11, TTLL5, TTLL7, TTYH2, TUBB4A, TULP4, TYRO3, UBE2G1, UBE2Z, UBE4B, UGT8, ULK2, UNC5B, UNC5C, USP31, USP32, USP54, UVRAG, VAC14, VMP1, VPS35L, VSTM2B, WDR20, WHRN, WNK1, WSB1, YPEL2, ZDHHC20, ZEB2, ZKSCAN1, ZNF536, ZNF609, ZNF638
